Paper: PMC10781452
Source: Rummagene, which extracts columns of genes from supplementary tables. Genes are given as human symbols even where the study used another organism, and not in the table's order.

Column: aging-15-205347-s008.xlsx-Table_S7-Supplementary_Table_7_Sensitivity_analysis_of_genetically_proxied_lipid-lowering_variants_on_cancers; aging-15-205347-s006.xlsx-Table_S5-Supplementary_Table_5_Sensitivity_analysis_of_genetically_proxied_lipid-lowering_variants_on_age-related_noncancerous_diseases; aging-15-205347-s005.xlsx-Table_S4-Unnamed_1; aging-15-205347-s007.xlsx-Table_S6-Unnamed_1; aging-15-205347-s004.xlsx-Table_S3-Supplementary_Table_3_Sensitivity_analysis_of_genetically_proxied_lipid-lowering_variants_on_human_lifespan; and 1 more
Caption: in the estimates, with no statistical evidence of bias from horizontal pleiotropy and heterogeneity (**Supplementary Tables 7**)
Genes (9): APOB, ANGPTL3, LPL, LDLR, PCSK9, APOC3, HMGCR, CETP, NPC1L1
